Gene lists read by software from the paper's tables and supplementary files (Rummagene). Names were converted to human gene symbols, whatever the organism studied; row order is not kept.

Genes (2308): AADAT AAMDC AASS ABCB1 ABCC10 ABCG1 ABCG2 ABHD13 ABHD14A ABHD14B ABHD16A ABHD17B ABHD17C ABHD2 ABHD6 ABRAXAS1 ACAD10 ACADVL ACAT1 ACAT2 ACBD4 ACBD5 ACBD7 ACCS ACE ACLY ACO2 ACOXL ACP2 ACP6 ACP7 ACSL6 ACSM3 ACTMAP ACTR10 ACVR1C ACY1 ADA ADAM15 ADAM19 ADAM32 ADAMTS13 ADAMTS14 ADAMTS16 ADAMTS7 ADCK1 ADCY9 ADGRA2 ADGRA3 ADGRB1 ADGRB2 ADIPOR2 ADM2 ADM5 ADORA1 ADORA2A ADPRHL1 ADPRM AFAP1L2 AFG1L AFG3L2 AGFG1 AGTPBP1 AHCTF1 AHSA1 AK7 AK9 AKT1 AKT1S1 AKT3 ALDH1A3 ALDH3B1 ALDH8A1 ALG5 ALG9 ALKBH6 AMDHD1 AMH AMIGO3 AMMECR1L AMN1 AMOTL2 ANAPC15 ANAPC2 ANGEL2 ANKLE2 ANKRD13D ANKRD24 ANKRD37 ANKRD46 ANLN ANTXR2 ANXA10 ANXA5 ANXA6 ANXA7 ANXA9 AP1S2 AP2A1 AP2M1 AP3S1 AP3S2 APBB3 APEH APH1B APIP APOBEC3B APOBEC3D APOL2 APOLD1 APPBP2 APRT AQP3 AREG ARFGAP3 ARFGEF2 ARHGAP18 ARHGAP31 ARHGAP35 ARHGAP40 ARHGAP42 ARHGAP8 ARHGEF25 ARHGEF40 ARHGEF9 ARID3B ARID5B ARK2C ARL14EPL ARL6IP1 ARMC7 ARMCX5 ARMCX5-GPRASP2 ARMH4 ARNT2 ARRDC4 ARSD ARSG ARSK ASAP2 ASAP3 ASB13 ASB6 ASB9 ASF1B ASMTL ASPHD1 ATAD1 ATAD2 ATAD3B ATF1 ATF7 ATF7IP ATG14 ATG9B ATL1 ATOSA ATP5F1B ATP5MK ATP6V0E2 ATP6V1D ATP6V1E1 ATP6V1E2 ATP6V1G2 ATP8B3 ATP9A AUNIP AVEN B3GALT5 B3GLCT B3GNT3 B4GALNT3 B4GAT1 B9D1 BAHCC1 BAHD1 BARD1 BAZ1B BBC3 BBS12 BBS5 BCAR1 BCAR3 BCKDHA BCKDHB BCL2L13 BCL7A BECN1 BEND6 BFSP1 BHLHE41 BICD2 BIN3 BLM BLVRB BMF BMP4 BMP6 BMS1 BOC BORCS8-MEF2B BRD10 BRD3 BRMS1L BRSK2 BRWD3 BSCL2 BSDC1 BSN BSPRY BTBD2 BTBD7 BTBD8 BTG2 BTN3A1 BTNL9 C11orf71 C12orf57 C14orf132 C14orf93 C15orf40 C17orf58 C18orf32 C19orf12 C19orf33 C19orf47 C1QL1 C1QTNF1 C1QTNF3 C1QTNF6 C1R C1RL C1S C1orf159 C20orf96 C2orf68 C2orf78 C2orf81 C4orf33 C4orf46 C8orf44-SGK3 C9orf78 CA11 CACNA1A CACUL1 CADM4 CADPS2 CALCRL CALR CAMK1 CAMK2G CAMSAP2 CAP2 CAPN7 CAPS2 CARD10 CARF CARMIL2 CASKIN1 CASP2 CASP3 CASP7 CASTOR1 CAVIN3 CBFB CBLC CBX5 CBX7 CBY1 CC2D2A CCBE1 CCDC110 CCDC112 CCDC127 CCDC136 CCDC28A CCDC32 CCDC6 CCDC68 CCDC69 CCDC92 CCDC9B CCM2 CCN2 CCND1 CCNE1 CCNE2 CCNG2 CCNY CCPG1 CCS CCSER1 CCT5 CCZ1 CCZ1B CD101 CD163L1 CD22 CD274 CD40 CD47 CD9 CD99L2 CDC23 CDC25A CDCA4 CDCA8 CDCP1 CDH15 CDIP1 CDK14 CDK16 CDK18 CDK2 CDK20 CDK2AP2 CDK9 CDKL2 CDKN1B CDKN1C CDS2 CEACAM1 CEBPA CEBPD CECR2 CELSR2 CEMIP CEMIP2 CENPQ CEP126 CEP20 CEP55 CEP89 CERCAM CETN3 CFAP20DC CFAP36 CFAP43 CFAP44 CFAP53 CFAP69 CFAP70 CFAP96 CGREF1 CGRRF1 CHAMP1 CHCHD10 CHD3 CHKA CHMP3 CHRD CHRNB4 CHST11 CHST14 CHTF8 CIBAR1 CILP2 CIPC CIRBP CITED2 CKAP2 CKMT1A CKMT1B CLCN4 CLDN23 CLEC11A CLGN CLHC1 CLIC2 CLMP CLNS1A CLSPN CLYBL CMTM3 CMTR1 CMTR2 CNGA1 CNNM2 CNTN1 CNTNAP1 CNTNAP2 COCH COG3 COL12A1 COL13A1 COL27A1 COL4A6 COL5A2 COL7A1 COL9A2 COL9A3 COMMD5 COMT COQ4 COQ5 COQ7 COQ8B COQ9 CORO7 COX7A2 CPA4 CPEB2 CPLANE2 CPLX2 CPM CPSF2 CRABP2 CRADD CRCP CREB3L4 CRIM1 CRTC3 CRYGS CRYL1 CRYM CSNK1G3 CSPG5 CSRP1 CSTB CSTF3 CTC1 CTDSPL2 CTIF CTSH CTSK CTTN CTXN1 CUL7 CUTC CXCL16 CXCL8 CXXC1 CYB561D2 CYB5D2 CYB5R2 CYB5R5 CYP26B1 CYP2E1 CYP2U1 CYP4F12 CYTH4 DAGLA DBN1 DBP DCAF6 DCAKD DCK DCLK2 DCLRE1A DCTN4 DCTN5 DCUN1D2 DDAH1 DDHD2 DDIT3 DDIT4 DDN DDX21 DDX59 DEAF1 DENND11 DENND2B DENND4A DENND5A DENND6B DENR DEPDC4 DEPTOR DERL2 DESI1 DESI2 DGKG DHRS11 DHTKD1 DHX16 DHX37 DIP2C DISC1 DLGAP1 DLST DMAC1 DMAC2L DMRT1 DNAH1 DNAH6 DNAJB14 DNAJB2 DNAJC22 DNAJC25 DNAL4 DNER DNHD1 DNMBP DNPH1 DOC2A DOCK1 DOCK4 DOK3 DOK4 DOP1B DPCD DPH5 DPH6 DPP4 DPY19L4 DPYSL2 DRAM1 DRC9 DSC2 DSC3 DTL DTX3L DUS1L DUS2 DUSP16 DUSP7 DZANK1 E2F1 E2F6 E2F7 EARS2 EBP ECI2 ECM1 EDC3 EEF1A2 EEF1AKMT1 EEF1AKMT3 EGFR EGLN2 EGR1 EGR3 EHF EID2 EIF2D EIF3C EIF3F EIF4A1 EIF4G3 EIF5A2 ELFN1 ELFN2 ELK4 ELL3 ELMO2 ELMO3 ELMOD1 ELOA ELOVL3 ELOVL6 EMC4 EMC6 EMC9 EMG1 EMID1 EML6 ENC1 ENDOD1 ENDOV ENO3 ENOX1 ENOX2 ENPEP ENSA ENTPD2 ENTPD7 EPAS1 EPB41L1 EPDR1 EPHA1 EPHA2 EPHA4 EPHB2 EPHX2 EPHX4 EPN1 EPPK1 EPS8L1 ERAP1 ERAP2 ERCC3 ERICH2 ERLIN2 ERMAP ESAM ESCO2 ESPL1 ESRP1 ESRP2 ESRRA ESRRB ETAA1 ETFRF1 ETHE1 ETNK2 EVI5L EXTL3 EZH1 EZH2 F2RL1 F8A1 FAAH FAAH2 FAH FAM111A FAM111B FAM120AOS FAM124A FAM13A FAM167A FAM168B FAM169A FAM171A1 FAM219A FAM222B FAM227B FAM234B FAM32A FAM3A FAM3C FAM43A FAM78A FAM86B1 FAM8A1 FANCA FANCI FANCL FARP1 FARP2 FAS FBF1 FBLIM1 FBLN5 FBN3 FBXL18 FBXL20 FBXO17 FBXO2 FBXO21 FBXO25 FBXO33 FBXW11 FCGBP FCHO2 FECH FEN1 FERMT2 FGF11 FGF9 FGFR3 FGFR4 FGGY FHAD1 FHIP1A FHIP2A FHIT FHL2 FIGNL1 FKBP14 FKBP3 FKBP4 FKRP FLOT1 FLOT2 FLVCR2 FMC1-LUC7L2 FMN1 FMNL1 FMNL3 FMO4 FMR1 FN1 FN3KRP FNBP1 FNTA FNTB FOS FOSB FOSL1 FOXC1 FOXD2 FOXD4 FOXL1 FOXO4 FOXP1 FOXP2 FOXP4 FRAT2 FRMD4A FRMD4B FRMD6 FRMD8 FRS2 FSTL1 FUCA1 FUS FXYD6 FZD7 FZR1 G3BP2 GAA GAB2 GABARAPL1 GABPB2 GABRE GADD45A GADD45B GAL3ST4 GALNT6 GANAB GAR1 GASK1B GCA GCH1 GCNA GCNT2 GDA GDF11 GEN1 GET1 GFI1 GFOD1 GFY GGH GGPS1 GINS3 GINS4 GIPR GIT2 GJB5 GLDN GLE1 GLI1 GLI2 GLIS3 GLMP GLRX GLYCTK GMFB GMNN GMPR2 GNA12 GNAQ GNAZ GNG12 GNG4 GNG7 GNRH1 GOLGA2 GOLGA8H GOLGA8N GPAA1 GPATCH1 GPD1 GPM6A GPNMB GPR137C GPR155 GPR162 GPR37 GPR39 GPR63 GPR75 GPR75-ASB3 GPR87 GPRC5A GPRC5B GRAMD1A GRAMD1B GRAMD1C GRAMD2A GRAMD2B GRB7 GRHL2 GRHL3 GRID2IP GRIK5 GRIN2B GRIN2D GRM4 GRTP1 GRWD1 GSK3A GSKIP GSTA4 GSTO2 GSTT2B GSTZ1 GTF2H3 GTF3A GTF3C3 GUCD1 GXYLT2 GYS1 H2AX H2AZ2 H2BC21 H2BC5 H6PD HABP4 HACL1 HAGH HAP1 HARS1 HAS3 HAUS2 HAUS4 HAUS7 HBE1 HBP1 HCN4 HDAC7 HDAC9 HDGFL2 HECA HECW1 HELB HERC3 HERC6 HERPUD2 HES1 HFE HILPDA HJURP HK2 HLA-DRB1 HLF HMBOX1 HMCN1 HMGA2 HMGCR HMGN3 HMOX1 HNRNPA1L2 HNRNPR HOGA1 HOMER1 HOXA10 HOXA11 HOXA13 HOXA2 HOXA3 HOXA7 HOXB6 HOXB9 HOXC10 HOXC13 HPS4 HPSE HS3ST1 HSD17B13 HSD17B8 HSDL2 HSF2 HSP90AA1 HSPA8 HSPD1 HSPE1-MOB4 HSPG2 HTATIP2 HTR1D HTR7 HUS1 HYAL1 HYAL3 HYKK HYPK ICA1 ICAM3 ICAM5 IFI27L1 IFI35 IFI6 IFIH1 IFIT1 IFIT3 IFIT5 IFNE IFNLR1 IFT27 IFT43 IFT52 IFT81 IGF2BP1 IGFBP6 IGSF1 IGSF3 IKBKE IKZF4 IL18R1 IL1RAP IL1RAPL1 IL22RA1 IL4R IL6R ILDR1 ILRUN IMMP2L IMPDH1 IMPG2 INAFM1 ING4 INPP5A INPP5J INSIG1 INTS15 INTS6L INVS IQCJ-SCHIP1 IQCN IQGAP2 IQGAP3 IRAG1 IRAK1 IRF1 IRF2BP2 IRF7 IRF9 IRS1 ISCA1 ISG20L2 ISL1 ITGA1 ITGA2 ITGA6 ITGA7 ITGB5 ITGB8 ITPA ITPKC ITPRID2 ITPRIP JAK3 JMJD1C JMY JOSD2 JPH1 JUND KANK1 KANSL1L KAT2B KATNB1 KBTBD6 KCNAB3 KCNC3 KCNG3 KCNH3 KCNN3 KCNRG KCNS3 KCTD12 KCTD16 KCTD21 KCTD6 KDM2B KDM4A KDM6B KDM7A KHNYN KIAA0513 KIAA1143 KIAA1217 KIAA1671 KIF12 KIF18B KIF1C KIF20A KIF23 KIF3B KIF5C KIF9 KITLG KLF15 KLF2 KLF7 KLF8 KLF9 KLHDC3 KLHDC8B KLHL17 KLHL2 KLHL24 KLHL25 KLHL31 KLHL36 KLHL42 KLK10 KLK6 KLK7 KLK8 KLRC2 KLRK1 KMT5B KPNA3 KRABD2 KRCC1 KRT15 KRT18 KRT20 KRT23 KRT7 KRT80 KRT81 KRTAP2-3 KRTCAP3 KSR2 L3HYPDH L3MBTL1 L3MBTL2 LAMA3 LAMA4 LAMA5 LAMC2 LAMP3 LAMTOR4 LAP3 LARP1B LAT2 LBHD1 LCAT LCOR LCP1 LDAH LDLR LEMD1 LEPR LEPROTL1 LFNG LGI3 LHPP LIMK1 LIPA LIPE LIPT1 LITAF LIX1L LLGL1 LMBRD1 LMBRD2 LMO7 LMTK2 LNX1 LONP1 LONP2 LOXL1 LRAT LRIT3 LRP11 LRP6 LRRC1 LRRC20 LRRC23 LRRC28 LRRC37A3 LRRC39 LRRC40 LRRC49 LRRC56 LRRC58 LRRC75A LRRC8C LRRK1 LRRN2 LRSAM1 LRTOMT LSM1 LVRN LY6G5B LYNX1 LYPLAL1 LYRM1 LZTS1 M1AP MACROH2A2 MAF1 MAGEE1 MALT1 MAML2 MAP1A MAP1LC3B MAP2K5 MAP3K12 MAP3K14 MAP3K8 MAP4K4 MAPK12 MAPK6 MAPK7 MAPKAPK3 MARK4 MARVELD1 MAT1A MATCAP2 MATN2 MB21D2 MBD5 MBLAC2 MBNL3 MBOAT1 MBTPS2 MCAM MCFD2 MCM10 MCRIP1 MCRIP2 MCTS1 MDFI ME1 MEAF6 MED11 MED12L MED20 MED31 MEIOSIN MEIS3 MEMO1 MESD METTL21A METTL22 METTL23 METTL25B METTL27 METTL3 MEX3C MEX3D MFAP3 MFAP3L MFN1 MFN2 MGAT5B MGMT MICAL2 MICB MIDN MIIP MIMS2 MINDY3 MIPOL1 MITF MKKS MKNK2 MLYCD MMD MMP11 MMP15 MMP19 MMP7 MMS22L MNMIP1 MNT MOAP1 MOB1A MOB3B MOCOS MOCS1 MORC2 MORF4L1 MORN1 MORN2 MPP2 MPP7 MPST MPV17 MPZL2 MPZL3 MRFAP1 MRFAP1L1 MRPL24 MRPS12 MRPS25 MRPS34 MRPS6 MSL1 MSLN MSMO1 MST1R MTA1 MTA2 MTERF2 MTF1 MTFP1 MTG1 MTHFSD MTIF2 MTMR10 MTMR11 MTSS1 MTSS2 MTURN MXD4 MYBL1 MYBL2 MYC MYH10 MYH14 MYH15 MYH3 MYL12A MYL9 MYLK MYO15B MYO1D MYO1E MYPOP MYZAP MZF1 NAAA NAB2 NACC1 NADSYN1 NAGA NAGLU NARF NAT1 NAT14 NBEA NBEAL1 NBPF1 NBPF12 NBPF20 NCALD NCAM1 NCAPG2 NCBP2 NCEH1 NCKAP1L NCMAP NCOA5 NCOR2 NCSTN NDE1 NDUFAF2 NDUFB2 NDUFS2 NECTIN4 NEK2 NEMP2 NEO1 NES NFE2L1 NFKBIA NFKBIB NGDN NICN1 NIPA2 NIPSNAP1 NIT1 NKX2-8 NLRP11 NLRP4 NME1-NME2 NME3 NME5 NMRAL1 NMT2 NOL3 NOLC1 NOMO3 NOP2 NOS1 NOTCH3 NPAS2 NPDC1 NPIPA1 NPIPA2 NPIPA7 NPIPA8 NPIPB11 NPIPB3 NPIPB6 NPIPB9 NPM3 NPRL3 NR1D1 NR2F1 NR4A1 NR4A2 NR6A1 NRBF2 NRDC NRG1 NSDHL NSL1 NSMCE4A NT5DC1 NT5E NTAQ1 NUCKS1 NUDCD2 NUDCD3 NUDT12 NUDT13 NUDT17 NUDT21 NUF2 NUP50 NUP88 NXPH4 NYAP1 OAS3 OASL OAZ1 OBI1 OBSL1 OCEL1 OCIAD1 OCLN ODAD2 ODC1 OGFOD2 OGFR OLFM2 OLFML2A OMA1 OPHN1 OPN3 OR51B2 OR51B4 OR51B5 ORC3 ORC4 ORC5 ORMDL1 OSBP OSBPL3 OSBPL5 OSGIN1 OXSM OXTR P2RY11 P2RY2 P3H1 P3H2 P3H3 PAAF1 PABIR2 PABIR3 PABPC4 PACSIN1 PADI2 PAG1 PAGR1 PAK6 PALM PALM3 PANK3 PANX1 PANX2 PAQR6 PAQR8 PARM1 PARP11 PARP12 PARVB PASK PAX6 PBDC1 PBK PBX1 PBX2 PBX4 PBXIP1 PCBD1 PCCA PCDH19 PCDH7 PCED1A PCGF5 PCID2 PCIF1 PCK2 PCSK6 PCYOX1 PDCD7 PDCL3 PDE11A PDE3B PDE5A PDE9A PDF PDGFB PDLIM5 PDSS1 PDSS2 PEAR1 PEF1 PELI1 PELI2 PET117 PEX19 PEX6 PFAS PFKL PGBD1 PGLS PGP PGPEP1 PHACTR2 PHAF1 PHC3 PHETA1 PHF10 PHF20 PHF5A PHF7 PHLDA3 PHOSPHO1 PHOSPHO2-KLHL23 PHYHIP PI15 PIGC PIGN PIGP PIGQ PIGU PIGV PIK3CD PIK3R3 PILRB PIM2 PIMREG PIP4K2A PIP4K2C PIR PITPNM3 PITX3 PKD1L2 PLA2G12A PLAGL2 PLAT PLCB1 PLCD1 PLD2 PLEKHA4 PLEKHG1 PLEKHG2 PLEKHJ1 PLGLB1 PLK3 PLPP3 PLRG1 PLS1 PLSCR4 PLXNB3 PMAIP1 PMFBP1 PMP22 PNMA2 PNRC1 PNRC2 PODXL2 POGLUT1 POLA1 POLD4 POLE3 POLQ POLR1C POLR1F POLR2A POLR3C POLR3GL POMGNT1 POP5 POPDC1 POTEF PPARA PPARG PPFIA3 PPIP5K1 PPIP5K2 PPM1H PPM1J PPM1K PPOX PPP1R11 PPP1R12A PPP1R14B PPP1R14C PPP1R1C PPP1R3B PPP1R3E PPP1R9A PPP1R9B PPP2CB PPP2R1B PPP2R2C PPP2R3A PPP2R3B PPP3CA PPP3CB PPP3R1 PPP4R4 PPT1 PRAG1 PRDM1 PRDM11 PRDM15 PRDM5 PRDX4 PRELID2 PREX1 PRF1 PRICKLE1 PRKAB1 PRKCQ PROM2 PROSER2 PRPF3 PRPF4 PRPH PRR14L PRRG1 PRRT1 PRRT2 PRRT4 PRSS23 PRX PSKH1 PSMB9 PSMC3 PSMD4 PSMG4 PSORS1C1 PSPH PSRC1 PTAFR PTGER4 PTGES3L-AARSD1 PTGR2 PTGS1 PTGS2 PTK6 PTP4A2 PTPN11 PTPN18 PTPRH PTPRN2 PTRH1 PXDN PYCR2 PYM1 PYROXD2 QTGAL R3HCC1 R3HDM2 RAB10 RAB13 RAB15 RAB27A RAB27B RAB28 RAB36 RAB37 RAB3GAP2 RAB43 RAB4B RAC1 RAC2 RAC3 RAD18 RAD23A RAD51 RAD51B RAD51C RAD9A RADX RAE1 RAET1E RAMP1 RAN RAP2B RAPGEF1 RAPGEFL1 RARG RASAL1 RASGRF1 RASGRP3 RASSF4 RBL2 RBM14 RBM15B RBM24 RBM43 RBM44 RBM4B RBM7 RBMS1 RBP1 RBPMS RCAN3 RCC1L RCE1 RCL1 RCOR1 RDM1 REEP2 REEP4 REPS2 REST RFC3 RFK RFWD3 RGL1 RGS19 RGS5 RGS6 RHBDD2 RHEB RHEBL1 RHOB RHOF RHPN1 RIMKLA RINL RIPK1 RMDN1 RMDN2 RMND5A RNASE1 RND1 RNF114 RNF128 RNF130 RNF135 RNF141 RNF144B RNF168 RNF170 RNF181 RNF185 RNF215 RNF25 RNF38 ROBO3 ROCK2 RPGR RPGRIP1L RPL11 RPL17-C18orf32 RPL26L1 RPP25L RPRD1B RPS6KL1 RPUSD1 RPUSD3 RRAS RRM2 RRP15 RRS1 RSBN1L RSF1 RSKR RTKN2 RUMY2 RUNDC3B RUNX1 RUNX2 RWDD2B RXRB RYR1 S100A10 S100A11 S100A14 S100A2 SACK1D SACK1F SACM1L SAFB2 SAMD4B SAMD5 SAMD9 SAP30L SAPCD1 SARM1 SAT1 SATB1 SAXO2 SAXO4 SAXO6 SBDS SBK1 SCAMP3 SCAPER SCARB2 SCD SCG2 SCHIP1 SCML1 SCML2 SCN1B SCN5A SDHA SDHAF4 SDR16C5 SDSL SEC22C SEC24A SEC61A2 SECISBP2L SELENOF SELENOH SEPTIN5 SERF1B SERP1 SERPINB8 SESN3 SETD6 SETD7 SF3B2 SF3B4 SFT2D2 SGCB SGK1 SGK2 SGSM1 SH2D2A SH2D5 SH3BGR SH3BP1 SH3BP4 SHISA4 SHLD2 SHOC1 SHQ1 SHROOM1 SHROOM3 SHTN1 SIK1 SIL1 SIPA1L1 SIRT4 SIRT5 SKA1 SKA3 SKAP1 SKIDA1 SKIL SKP2 SLC10A3 SLC10A4 SLC10A5 SLC11A2 SLC16A14 SLC16A6 SLC1A4 SLC22A17 SLC22A23 SLC23A2 SLC25A15 SLC25A19 SLC25A21 SLC25A27 SLC25A35 SLC25A4 SLC25A40 SLC25A43 SLC25A45 SLC26A4 SLC26A7 SLC27A1 SLC2A11 SLC2A4RG SLC2A8 SLC30A4 SLC33A2 SLC35B1 SLC35D1 SLC35E2B SLC35F2 SLC35F3 SLC35G2 SLC36A1 SLC37A1 SLC38A12 SLC38A2 SLC41A3 SLC43A1 SLC44A3 SLC46A3 SLC48A1 SLC4A5 SLC4A8 SLC50A1 SLC61A1 SLC67A1 SLC67A2 SLC6A16 SLC7A2 SLC7A6 SLC9A5 SLC9D1 SLCO3A1 SLF1 SLFN5 SLIT1 SMAD3 SMAD6 SMAD7 SMAD9 SMAP2 SMARCA4 SMARCA5 SMARCC1 SMARCE1 SMC4 SMCR8 SMDT1 SMIM11 SMIM13 SMN2 SMPDL3A SMUG1 SMURF2 SNAPC2 SNAPC5 SNCA SNCG SNN SNX10 SNX18 SNX21 SOBP SOCS1 SOCS2 SORBS3 SORL1 SOWAHC SOX12 SOX4 SP4 SPATA2 SPATS2L SPDL1 SPECC1 SPEN SPHK2 SPOCD1 SPOPL SPRTN SPRY3 SPRY4 SPSB1 SPSB2 SPTBN2 SPTBN4 SRD5A3 SRGAP2C SRGAP3 SRPX2 SRSF8 SSBP2 SSC4D SSNA1 SSR3 SSU72 ST3GAL1 ST3GAL5 ST3GAL6 STAM2 STAMBPL1 STARD10 STIL STIMATE STING1 STK17B STK25 STK26 STK32C STK40 STMN3 STX11 STX12 STX1A STYX STYXL1 SULF2 SULT1A1 SUMF2 SUMO1 SUPT3H SUSD3 SUV39H1 SVBP SWI5 SWT1 SYBU SYDE1 SYN2 SYNE4 SYNJ2 SYNPO SYNPO2 SYT11 SYT12 SYTL3 TAB1 TADA3 TAF11 TAF12 TAF1B TAF4B TAGLN TAP2 TARS2 TARS3 TAS2R20 TASOR TATDN1 TATDN3 TBC1D10B TBC1D13 TBC1D16 TBC1D2 TBC1D5 TBC1D8 TBC1D9B TBX18 TBXA2R TC2N TCAF1 TCEA2 TCF3 TCF7L1 TCOF1 TCP11L2 TDG TEAD2 TECPR1 TEFM TENM3 TENT5C TERT TESC TESK1 TESMIN TEX14 TEX19 TFAP4 TGFB1 TGFBR3 TGIF2 TGM2 TGS1 THAP9 THBS1 THEM4 THG1L THOC5 THRA THTPA TIGAR TIGD3 TIMP3 TIPIN TJP3 TK1 TLCD1 TLCD2 TLCD3A TLCD4 TLE5 TLE6 TLN2 TLR3 TLR6 TM2D3 TM7SF3 TMBIM4 TMBIM6 TMC5 TMCC3 TMED7-TICAM2 TMEM106A TMEM107 TMEM109 TMEM129 TMEM131L TMEM132B TMEM139 TMEM141 TMEM143 TMEM144 TMEM14B TMEM154 TMEM158 TMEM18 TMEM181 TMEM182 TMEM192 TMEM201 TMEM208 TMEM225B TMEM236 TMEM245 TMEM250 TMEM256 TMEM268 TMEM35B TMEM43 TMEM50B TMEM52 TMEM53 TMEM62 TMEM64 TMEM86B TMEM8B TMEM97 TMEM9B TMLHE TMOD3 TMPO TMSB15A TMT1A TMTC2 TMX4 TNFAIP3 TNFSF13 TNFSF4 TNFSF9 TNNI3 TNNT1 TNS3 TNS4 TNXB TOB1 TOE1 TOGARAM1 TOM1L2 TOMM22 TONSL TOP1MT TOP2B TOP3A TP53INP2 TP53RK TPK1 TPM4 TPPP TPRG1L TRAM1 TRANK1 TRAPPC5 TRAPPC6A TRAPPC9 TRERF1 TRIAP1 TRIB3 TRIM15 TRIM2 TRIM34 TRIM47 TRIM6 TRIM9 TRIOBP TRIQK TRMT10A TRMT1L TRMT61B TRMU TRPM4 TRPV3 TRUB1 TSC22D1 TSC22D4 TSGA10 TSHZ1 TSKU TSLIG1 TSPAN12 TSPAN14 TSPAN31 TSPAN5 TSPAN7 TSTD3P TTC13 TTC27 TTC32 TTF2 TTLL12 TTPA TUBE1 TVP23C-CDRT4 TXNDC12 TXNRD3 UBA2 UBA7 UBASH3B UBE2G1 UBE2J1 UBE2K UBE2Q1 UBE3A UBE4A UBFD1 UBIAD1 UBLCP1 UBTD2 UBXN2B UCP3 UFC1 UGCG UHRF2 UMAD1 UNC13B UNC13D UNC45A UNC5CL UNKL UPP1 UPRT UQCC1 UQCC2 UQCC5 UQCRC2 USP12 USP13 USP2 USP24 USP27X USP30 USP32 USP33 USP35 USP40 UST UTP14C UTP15 VANGL1 VASH2 VAV1 VCL VCPKMT VEPH1 VGF VGLL3 VIM VIPAS39 VIPR1 VKORC1L1 VMA22 VOPP1 VPS25 VSIG10 VSIG10L VTA1 VWA5A VWDE WARS1 WASF3 WASHC1 WBP11 WBP4 WDFY1 WDR31 WDR37 WDR45 WDR54 WDR62 WDR83 WDSUB1 WEE1 WFS1 WHAMM WNT16 WNT3A WRAP53 WWC3 XRCC3 XRCC4 XYLB YBEY YEATS4 YPEL1 YWHAQ YY1AP1 ZBED1 ZBED4 ZBED6 ZBTB12 ZBTB20 ZBTB22 ZBTB25 ZBTB3 ZBTB37 ZBTB43 ZC3H6 ZC3HAV1L ZCCHC12 ZCCHC24 ZCCHC3 ZCCHC8 ZDHHC12 ZDHHC16 ZDHHC3 ZDHHC4 ZEB1 ZER1 ZFAND1 ZFHX4 ZFP30 ZFP36 ZFP90 ZFY ZFYVE21 ZHX1 ZKSCAN1 ZKSCAN2 ZMAT3 ZMPSTE24 ZMYM3 ZNF114 ZNF136 ZNF138 ZNF14 ZNF155 ZNF160 ZNF174 ZNF18 ZNF207 ZNF224 ZNF230 ZNF25 ZNF254 ZNF266 ZNF268 ZNF28 ZNF282 ZNF283 ZNF320 ZNF329 ZNF33B ZNF343 ZNF350 ZNF354A ZNF358 ZNF365 ZNF367 ZNF397 ZNF416 ZNF417 ZNF425 ZNF443 ZNF467 ZNF468 ZNF483 ZNF517 ZNF524 ZNF527 ZNF530 ZNF548 ZNF550 ZNF558 ZNF566 ZNF567 ZNF577 ZNF598 ZNF609 ZNF611 ZNF613 ZNF614 ZNF616 ZNF620 ZNF629 ZNF644 ZNF649 ZNF652 ZNF664 ZNF670 ZNF678 ZNF680 ZNF684 ZNF70 ZNF701 ZNF704 ZNF706 ZNF721 ZNF746 ZNF747 ZNF76 ZNF761 ZNF777 ZNF784 ZNF79 ZNF791 ZNF799 ZNF816 ZNF850 ZNF852 ZNF860 ZNF91 ZNG1B ZNG1F ZNHIT2 ZP3 ZRANB3 ZRSR2 ZSCAN2 ZSCAN20 ZSCAN25 ZSCAN30 ZSCAN31 ZSCAN5A ZSWIM4 ZSWIM5 ZSWIM8 ZSWIM9 ZUP1 ZW10
Column: mmc2.xlsx-Sheet_1-Gene_symbol

Genes (74): ALOX5 AMACR ANKRD29 AVIL B3GALT5 BAG3 BBS12 CDKL3 CEACAM19 CFAP43 CHST2 CYTH4 DNAH6 DNAI3 DOK3 EFEMP2 EIF3C FAM47E-STBD1 FOXP2 GABRE H2AJ HLF HOGA1 HOXA1 HSPA1A HSPA1B HSPA6 IKBKE IL11RA IL22RA1 INPP5J KCNJ14 KCTD14 KRCC1 LAT LDHD LMF1 LTB4R2 MAP4K1 MICOS10-NBL1 MUC12 MUC16 NPR3 ORMDL1 PGF PHOSPHO2 PHOSPHO2-KLHL23 PHYHIP PIH1D2 PIP5KL1 POLR2J2 POTEE POU2F2 PRDM1 PRRT2 PRRT4 RAG1 RBM24 RCBTB2 REC8 RNF144B RPL17-C18orf32 SLC22A17 SLC38A3 SPRED3 STX11 TCEANC TGFB1I1 TICAM2 TMSB15A TUBA8 VIM ZNF155 ZNF852
Column: mmc1.xlsx-Sheet_1-Gene_symbol

Paper: PMC8273222
